Source: Rummagene, which extracts columns of genes from supplementary tables. Genes are given as human symbols even where the study used another organism, and not in the table's order.

Genes (5): SSBP3 TFE3 BRD4 SOD3 FOXO6
Column: fonc-10-573789.nxml--Gene_name
Caption: synthesized by Ximao Biotechnology Company (Shanghai, China), and the primer sequences are shown in **Table 1**  Primers for qRT-PCRLINC02747BRD4SSBP3FOXO6SOD3TFE3

Paper: PMC7786277
